Paper: PMC5837124
Gene lists read by software from the paper's tables and supplementary files (Rummagene). Names were converted to human gene symbols, whatever the organism studied; row order is not kept.

Column: 41392_2018_Article_8.nxml--Target
Caption: we have described multiple pharmacological approaches to indirectly target Myc at different levels (Table **1**)  Small moleculars linked to Myc-pathway inhibitionMYC transcriptionBRD4CDK7CDK7/CDK9CDK9MYC translationmTORC1AKTPI3K/mTORMyc stabilizationUSP7USP28USP36AURKAPLK1Myc activationMyc–Max complexSynthetic lethalityCDK1CHK1GLS
Genes (13): USP28, USP36, PLK1, BRD4, GLS, AURKA, USP7, CDK7, MYC, CHEK1, AKT1, CDK9, CDK1
